Source: Rummagene, which extracts columns of genes from supplementary tables. Genes are given as human symbols even where the study used another organism, and not in the table's order.

Genes (16): NFYC, ATF4, EXOSC1, SERP1, TPP1, ASNS, DDIT3, GFPT1, ARFGAP1, XBP1, ACADVL, HERPUD1, ATF3, SYVN1, ATF6, EXOSC8
Column: 41467_2025_67816_MOESM12_ESM.xlsx-Fig_3b-gene_name; 41467_2025_67816_MOESM12_ESM.xlsx-Fig_3b-gene_id

Paper: PMC12847789
